Source: Rummagene, which extracts columns of genes from supplementary tables. Genes are given as human symbols even where the study used another organism, and not in the table's order.

Genes (8): TNFRSF17, CD33, TNFRSF8, ERBB2, EGFR, CD22, CD19, NECTIN4
Column: CAI2-2-346-s010.docx-0-Target
Caption: a paradigm shift in the treatment of many solid and hematologic malignancies. To date, **1**  eTable 1. Characteristics of components of antibody‐drug conjugates  Click here for additional data file

Genes (6): CD22, EGFR, CD19, TNFRSF8, ERBB2, TNFRSF17
Column: CAI2-2-346-s004.docx-0-Target
Caption: TROP‐2, and nectin‐4 of antibodies in solid tumors, and the incidence of grade ≥ **3**  eTable 3. Components of ADCs  Click here for additional data file

Paper: PMC10686142
